Paper: PMC9666651 (part 4 of 6)
Gene lists read by software from the paper's tables and supplementary files (Rummagene). Names were converted to human gene symbols, whatever the organism studied; row order is not kept.

Column: 41598_2022_24147_MOESM7_ESM.xlsx-hFK1__hFK2-GeneID; 41598_2022_24147_MOESM7_ESM.xlsx-hFK1__hFK2-geneSymbol
Caption: Supplementary Table S5
Genes (1706): CD58 PRPF40B STAT3 DMPK ANKFY1 DGKZ ETNK2 ZIM2 PSRC1 ZNF714 ELF1 BAX ZBTB17 MLLT10 TBCA FNBP1L PPIE NPHP4 PES1 RNF43 TEX10 CDKN1C POLD2 PARP3 YY1AP1 HDDC3 SCML1 HSD17B7 SLC9A8 STIP1 ABCB7 ZNF213 PGBD1 RFC2 STAT2 WDR46 SLC43A3 TMEM231 MED8 B4GALT3 ALG10B EIF6 OPTN GYG2 PIP5K1A RXRB EIF4G1 MACROH2A1 BANP STXBP2 CUTA UBR5 PSMD2 ZSCAN18 DTYMK SCUBE3 RAB4A TRIP10 OS9 SLC2A11 SMAD7 CCDC107 KNSTRN SYNRG IFITM3 PPP4C TRMT10A CIART ZNF468 TOP3B CD164 TCTN2 SERPINA1 FMR1 ACSL4 PDXDC1 PLSCR3 AP4B1 P2RY2 TMEM14C ZNF195 SLC50A1 RBMX GMIP CLASP2 ACADM ATF2 MYEOV TTC39A JOSD2 PAM CTNNB1 ARL6IP4 KLHDC4 NET1 SUN2 U2AF1L4 TLE2 HAUS8 AUP1 EFEMP2 MYRF MIB2 ESYT1 TRPT1 IDNK EMSY EPC1 OLFML2B RYK SLC16A4 MAN2C1 ADGRG1 TCF7L2 REX1BD ZBTB8A HNRNPK TPT1 TLK2 ATL2 TMEM25 FASTKD3 PIERCE1 ANAPC5 ZMYND15 ASB9 SPHK2 RBFOX2 ZNF143 TBC1D2B CDK10 NHERF2 MYCBP RASAL2 TSC22D4 NFYC TENT4B EIF3B TUBB CCDC68 CUL4A GNRH2 TPGS2 ULK3 ARHGAP5 UBE2V1 LETM2 STUB1 MFF SERPINB1 CTF1 NDUFC2 MBNL3 BOC GPANK1 ESRRA COX11 HMG20A MYO15B CREM GARIN5A RBIS ZNF662 TPD52 COA8 ANLN VPS72 GNG2 PSG5 NDUFA5 ABCB4 TRIM26 STK36 SETMAR CNTN4 FAM219A MUTYH PRSS21 ZNF746 STRADB FOSL1 PHF20L1 HYAL3 CMTM3 ESRRG ZNF302 PER3 DYRK1A RAB5A TCEAL9 CYB561D2 TKT UCHL5 CNMD MYLK STK38 CCNJ RINL WDTC1 ALPK1 SHC1 ACSS1 GSN PGAP2 ZNF142 C1orf54 RC3H1 SLC6A9 GPATCH4 GBGT1 KMT5B TMEM131L ZNF181 FKBP8 RELA TRMU SCNM1 GHDC POLR3F PIK3R2 RPLP0 C1S METTL15 DYNC1I2 NDRG4 CKAP2 DYNLT1 CALHM2 B3GAT3 PSPC1 SYNCRIP BTN3A1 DESI2 ASRGL1 ARID3B ENTREP3 SNRPD1 INTS14 TMEM59 SEC24B CD40 ANAPC15 CASP7 IFT22 BSDC1 LONRF3 JADE1 GAS2L1 ELP2 GPX4 BRD9 ISOC2 USP16 SMOX EFNA4 AZIN2 SYT1 KLK8 SOX6 ARMC8 BTN2A2 PPP1R3F CORO7 DTNBP1 SMC2 NPL SLC4A3 NKAPD1 PAN2 VDAC1 TM9SF1 TAGLN3 BAHD1 FDPS MAGI3 TRMT10B EPHX2 TMEM175 NMB CRBN GSTT1 SYAP1 PPP3CB NDFIP2 RABL2A DPP3 INTS8 PRKACB PIGC E2F5 COMMD7 BTN2A1 SDF4 RNF216 CBLL1 EIF4ENIF1 SON TICRR MCM8 IGF2BP2 DCTN5 DOCK7 SLC11A2 CNBP MID1IP1 RNF212 TANC1 POLR2H GIGYF2 NDUFAF5 VRK2 ZNF493 TMEM130 SLC44A1 PUF60 UBAP2L ZNF512 HDHD3 TMEM156 CWF19L1 C12orf43 BTN3A2 RRAD CDK5RAP1 DRC11 CTNNAL1 CDIP1 TAF1 PHYKPL ABHD11 POLM STX5 MOSPD3 MSH6 PLIN3 KRT80 DERL2 XRCC4 EDN1 PCNX1 PON2 WDR4 SKAP1 NCOA7 MRPL55 DERL3 QKI PITPNM1 HIGD1A LARP4 UPP1 IDH3G SLIRP TMCO1 IDH3B EXTL2 TLE5 JADE2 MED21 PCBP2 OGFOD2 MED6 NDUFA2 TBC1D16 ZBTB37 RBM39 PRICKLE1 KRABD3 LGALS9 CCL28 ATXN7L1 ZNF568 ARHGEF10 SEH1L DMXL1 FPGT HSD3B7 SMURF1 MXRA8 PARD3 TRPC4AP GRK6 VCF1 MAP7 PEX11B CLASP1 SMUG1 FBXO17 SPATA20 NOX4 VTCN1 TSNARE1 ZNF37A ZNF587 MIEF1 FASTKD4 SLC12A9 IBTK DDR1 TGFA CPT1C BRCC3 APOL1 ZNF444 FOXP1 LSR PDIA5 AURKB MYADM LAT INO80E NFKB1 KBTBD4 PSME3 PROCA1 SLC25A17 LY6E ALS2CL SLC35H1 ZNF276 MIGA1 FAM89B PTMA PRXL2B CERS2 FBXO7 METTL26 CDK12 TMPRSS3 RBM26 ZNF160 GPHRA SAFB C12orf57 HMGB3 MARK3 NCOA3 CBX6 PMF1-BGLAP SLC22A17 RTF2 PDCD6IP TENT2 PCMTD2 GPRASP2 RASGEF1B CSF1 ZMIZ2 EIF2AK2 PRDM15 SNX1 SLC6A8 ADAM15 ART5 CREBRF CIB1 ATP11A GGA3 GLRX ZNF135 BIVM DYNLL1 FN1 APOE MAP3K13 ORAI2 CDC7 DYNLRB1 CSNK1G3 COBL GATAD2A STAP2 COG2 SZRD1 SERPINE2 EPHB2 PTK7 SLC25A10 ILF3 VAMP1 DDX11 SULF2 DYRK1B KIF20B EWSR1 RASAL1 SORBS1 NRXN3 FAM24B SH3GL3 RAB40C ANP32E DDX54 PPP2R2D ZNF133 EPHB6 NDOR1 EPB41 RHNO1 TJAP1 RCE1 PHF23 MVP HOXD8 RMDN1 TMEM134 TUBGCP3 PAAF1 OCIAD2 AFTPH PHRF1 PAIP2 ENY2 BMP1 PSMG1 SRSF10 MTERF2 HECTD2 PABIR2 IFFO1 PRKCQ SMARCA4 AZI2 LYSMD3 HMMR FAM228B MPPE1 TATDN3 SGSM3 ZNF185 DLG4 ALDH6A1 C15orf40 MAD1L1 RSRC2 DERL1 SLC34A2 SUPT7L SERINC4 MORF4L2 NCAPG ZNF773 PJA1 SEMA3B MET ZNF638 MASTL HSPG2 ELF2 FOXM1 ARMC7 UROD MXD1 BUB3 CDC27 RFXANK MSANTD2 ZNF559-ZNF177 TRIM22 SLC35B2 PRXL2A KLC2 AKTIP GPNMB ATF7IP MTA3 PRNP DMTF1 STEAP2 MAP4K2 MEPCE IRX5 AGER APBB2 PEX19 FARP2 ALKBH6 ANKRD11 ATP8B3 STARD3 SLC25A27 SLC29A2 GMEB1 SLC44A3 SPOCD1 RAB2B ROBO1 RBBP4 WNK1 PPIL2 ANKS3 CENPE HARS2 UBE2A DLG1 KCNC4 EDA WDR13 ITGA2 PRSS23 TAF1C TMEM41B XRCC6 DACT1 STX4 MAGI1 EIF4G3 IKBKB RABL2B NDUFB9 PROM2 VEGFA ANKHD1 FUT3 CIRBP TMEM91 MTHFD1L NPHP1 BRCA1 MEIS2 MRS2 TBC1D32 HDGFL2 SIGMAR1 GMPR2 ASNS VBP1 NOL8 REPS1 C1RL GPBP1 FAM217B ZC3H14 ARMCX5 PMPCA MARF1 SMC4 PPP1R12C KIAA1217 ELOC TGFBR1 MT1G NFATC2 ATXN2L WHRN PPP1CA TCAIM PAQR4 SRRT SURF2 STK40 SH3BP5 ABCE1 ACHE PRKAG2 SDAD1 ELAC2 AHCYL2 HAVCR1 PDCD4 TFE3 LTBP1 MAP7D1 EXOC7 RALGDS INCA1 EXOSC2 IL4R NT5C MINK1 CARD8 EIF2B4 TRIP12 CEP170 CCDC51 AP2A2 CTC1 EEF1D WARS2 PTPRU MFAP2 HFE MINDY1 ZNF607 AIG1 ADPGK SCP2 TMED7-TICAM2 SKP2 ZFAND2B GCAT PIGT ZNF205 CYB5R2 TNFSF13 EEF1B2 ANKRD26 DIP2A ZNF30 MTFR1L UFM1 ATG5 CLCC1 VWA1 ZNF382 C11orf68 POMGNT1 VEGFB PHF10 RARB ATP2A3 MAPK10 LACTB RIOX2 ZNF433 API5 ZFYVE27 TMPRSS4 SEC22C CHTOP DALRD3 SLC39A9 TMEM53 ICOSLG IRF5 SFI1 CABYR PRR13 ANO5 TRA2A CIZ1 ZNF189 ZNF200 ZNF562 PCDH19 SCARF2 DRC4 SLC66A1 MPDU1 PEG3 ICE2 SLC38A6 ZFAND6 MARK2 BRD1 NDUFB4 GAREM1 SYBU APOBEC3B GPX8 PCDH18 MITF ZNF410 AP1G2 RASSF8 MAPK8 ANKRD54 AP1M2 RPL28 MAN2B1 GOLGB1 GUCY1B1 PBK RCHY1 ZSWIM8 TUBGCP2 RGL3 KIF18B BCL2L12 GTPBP3 PTPRK NOP2 ZNF226 GBA1 TMBIM4 BCKDHA TMCO6 POGZ NFKBIB SYNE2 SMPD1 OAZ1 FUS TAFA3 AFF1 GON4L APOO BKGD EI24 ACBD4 AIF1L MTA1 TEX2 PRPF4 PQBP1 WDR62 FAM234A PLPPR2 GNG10 AGFG1 OSBP2 CHFR SLC35B1 TTLL3 KCTD15 NME4 EME1 PARD6A SPARC SENP1 GLIPR2 PPP2R5E DNM2 IL15 CLTA ANKRD42 PHF21A TNIP1 GCH1 ZNF317 MRPL58 NCOR2 FLYWCH1 PPP6R3 JKAMP TM2D2 POLH C21orf58 OAZ2 CDK20 CYB561D1 MIER3 ZWILCH PGF SETD4 CKAP2L MGRN1 UBE2D3 APRT ZNF430 SYVN1 ZNF23 RPS3 MKNK2 PDGFD RANBP1 ZNF83 DGCR2 SHMT2 KDM5C FUOM NOLC1 RNH1 ARMCX3 DYRK4 ARPC3 USP39 IST1 CCDC181 CAMSAP2 SDCBP LYPLA1 SREK1 NCOA1 DUS4L ZMAT3 KIAA1549 ADAT1 RBBP5 MRPS2 PFN2 VPS29 HDAC11 PRELID1 DTX3 ARHGEF40 LMBR1L NCAPH2 CDV3 CDH16 ARPC1A CCL20 PRRC2A DAZAP2 ODF2L ZDHHC6 HEPH SRPK1 HNRNPR SYDE1 TNPO2 RGS3 ST3GAL3 BCLAF1 CDK5RAP2 PTGS1 ZNF664 VPS28 ARL4A AFDN MTCH1 IFI27L1 CLDND1 ZSCAN32 TUBGCP4 ACY1 C6orf89 SERF2 ACD KCNMA1 THAP3 POFUT4 ZNF747 SS18L1 CCNQ SLC25A36 RNMT R3HDM1 ADAM8 ZFAND5 OSBPL2 HCN3 TGOLN2 PTPN6 GPS1 TCOF1 NAPB UXS1 KCNJ15 NSMCE4A PEX5 SEPTIN8 CNIH4 MIEF2 VEZT MYL6B CD83 PFDN6 NOS1AP CHAMP1 CSTF2 REEP2 ZNF577 PLEKHH3 POLDIP2 CTNND1 SPIN2B RPL10 DCAKD SLC12A6 ZNF473 HROB LDAF1 BEND7 PPRC1 RUNDC3A BLOC1S2 CXCL1 PGAM5 EYA1 ZNF169 TRIQK PDHA1 EPHA5 POLD1 GCDH ZNF197 SORT1 PLCG1 ZDHHC20 CCDC18 MMS19 SCAF8 RGN TYSND1 NUDT2 DDX49 CARMIL1 TSC2 ZEB1 PSME1 CAPRIN2 MYH10 CASP9 GUCD1 NDUFC1 TCFL5 ZDHHC8 CIMIP2B MLH1 HSD11B1L GOLGA7 BIRC7 COX15 PTOV1 PALS1 WDR45 ZNF227 MRPL52 PGS1 NFE2L2 TRAPPC3 DAAM2 NSFL1C ZNF33A AP1B1 APPL2 KANSL3 GLMP CSNK2B APTX POLR3E DCAF4 AP2S1 USP19 ABI2 ABHD14B BCOR ST13 RPS6KA4 COPZ1 TFDP2 ECSIT SCG5 TMEM108 EVC TRIM2 ACIN1 SLC25A39 LRRC27 SLC29A1 AP3S2 POC1A ALG13 SIK3 URI1 ZMYND11 APH1A BAG6 CENPW CFAP410 DCTN1 REV1 REXO4 CASK SUPT20H RBM7 PPM1B DMAP1 FHIT HNF1A CKLF TUG1 ARHGEF2 DNAAF3 PDLIM7 TOP6BL ATAD3A RPL32 KYAT1 RPL17 LIG1 ZNF43 PPP4R1 AP4E1 ARMCX4 MLST8 MAN1B1 CUX1 RHBDF2 RPL15 EFTUD2 TROAP IMMT CBS PHPT1 CRTC3 WRNIP1 THBS3 ZNF140 MINDY2 TSLIG1 HSP90AB1 ZBED5 LEMD3 PGBD2 STAU1 ELMO2 SEPTIN6 MARK1 MBD1 MECOM LAMTOR3 TBCE ABTB1 HOMER2 IL17RE MAP4K4 GNAS PICALM NIF3L1 ICA1 ZCCHC10 ZNF280D SEMA6D NDUFB8 RABL6 ECI2 TNFRSF11A ORC1 RNF8 FAM120A CNN2 ZDHHC16 PHF19 FOXP4 HMGA2 DGKH NFKB2 TRPM7 PAPOLA RNF19B EDF1 C8orf58 MELK PPP1R21 CPSF4 FCRLB SRP19 RBMS3 PLEKHB2 TMEM219 CDK13 NOP16 ZNF138 SNRPB ZNF250 NRP1 RNFT2 NUSAP1 OSR2 ITFG1 AAMP COX18 ZFYVE1 BACE1 ARNT RALGAPB ODC1 NFAT5 PKMYT1 CEP170B PPP6R2 WASHC3 OGG1 ZNF274 DMXL2 STOML1 NDC1 NCOR1 EDA2R SLC25A29 MATN2 HINFP IFT20 NCAPH SCAF4 GUCY1A1 KLHDC9 AKT3 TNK1 PSMA3 DOCK1 ZNF3 GBF1 TFPI2 MFSD1 ZNF780A PRUNE2 MAEA CDC25B FUBP1 TGFBR3 KANK2 ZNF7 GLT8D1 DHPS PSMB3 PDE4DIP ZNF771 LAMP2 NR2C1 RWDD4 DDX39B TMX2 THRA OLFML3 UCK1 GEMIN5 ARAF MANEAL HAUS6 TNNT1 TYMP STARD13 SEC23B IL32 MICA TMEM127 TMEM139 PPP1R9A PTGES2 SURF6 AMT PAF1 AGTPBP1 PSMC3IP NKIRAS2 PEX10 CEP97 ARID1A MECR ZNF557 CEACAM19 NPTN POGLUT1 STRA6 SCYL1 DAXX ZNHIT3 GLB1L CDC25C EIF4A1 TIAL1 BAZ2B TGFBRAP1 TCF4 TBC1D2 ARHGDIA PRR4 KIAA1958 TMEM128 RNF40 PRIMPOL RNF111 ZFP91 ZDHHC14 ATXN3 RPL18 USP33 NUDT13 TPD52L2 URGCP LPIN3 FIGNL1 ZFP14 FGF1 SPATA33 NRG3 BABAM1 HPS1 TCF19 SRA1 UBXN1 CALCOCO1 MBIP RANGRF CAST TENT4A NCAPG2 SEZ6L2 SHFL FKBP7 HOMER3 PXN NRGN TCEAL4 STIL TTC23 PORCN ZNF18 ABLIM3 COPA TECR HAUS7 ACSF3 IFNAR2 SLTM TCTN1 MSTO1 TRO RPL11 PEX11A ALKBH2 ZNF630 FAM133B AKAP13 FGFR2 TSC1 SEC13 WDR48 CCDC74B ZDHHC4 BABAM2 CCDC88A CD63 DNAJC10 PXK ARFGAP1 TTC13 ZC3H10 IKZF5 TLCD5 CHD1L ZGPAT ZNF707 ZC4H2 DENND10 CHCHD7 INPP5J SRGAP2 CCNI2 BACC1 MRPL11 ZNF177 SIPA1L1 CYB561A3 NAA50 ACBD5 RRAGC EPB41L3 COPS2 BRMS1 KIF17 ALAS1 NECTIN3 MAPK9 FDXR IDS POC1B-GALNT4 CCDC92 RAP1GDS1 NME7 FKBP1B PMEL SMG7 PCED1A MIF4GD METTL9 DEPDC5 TOX3 SBNO1 ELP4 RICTOR HDAC5 IRF3 ARHGEF26 MGAT5B CAPNS1 EMC1 MAP2K7 ST7L CCNA1 ZNF33B CDIPT CEP70 SELENBP1 DNAJC4 BSCL2 POLR1B AMZ2 SSR1 FAM222B IGF1R CSTPP1 TNS1 E2F3 ZNF419 ZNF343 CCDC74A OAS1 ITPK1 PSMB6 RBM12 HMGN3 MAPKAPK2 SOAT1 BMAL1 RMC1 SPTLC1 DBI DMTN CYP3A5 WWC1 ZNF559 PHF6 BRD7 MUC1 CCDC125 FLT3LG DPH5 RHOT1 NAT9 SRSF11 COL6A2 TP53BP1 TUT4 CEP76 ATF3 LYPLAL1 LRCH4 TRMT112 DNLZ ODF2 RPP21 PEX16 BRF1 TMEM171 NEK3 C2CD2L MOK ADAMTS10 LIMCH1 TRIM32 RPS24 DCLK2 TMEM218 RFC1 FPGS LIMA1 CTDSP1 TUBB6 ARRDC2 ZNF124 G3BP1 NCKIPSD BEX3 SECISBP2 DBNL SCOC RUSC1 TFCP2 MRPL42 MSH5 CIAO2A CDCA3 PPP1R10 C4orf46 VPS45 RIC3 PRKCSH SYTL1 MRPS34 ADAR RIPOR3 ARHGAP33 WDR47 ALG9 CTSC TMCC1 TRIM5 GSPT1 PSEN2 CLK1 MTRF1L GATA3 ARFIP2 DNM1 ZNF573 APBB3 ISG20 LCOR CIAPIN1 ATXN7L3 PACSIN3 SP1 SERBP1 ABI1 MCM10 SLC26A6 SF1 PHF1 SLC35A2 PKP4 SUN1 GTF2IRD1 NRF1 ARFRP1 OSBPL8 SEC14L1 CHD4 PTBP1 TBC1D10A DLST GLS2 INTS7 MED11 CCPG1 FERRY3 ZFP64 GORASP1 KDM4C UTP15 GPR137 COMMD4 ILF2 MYBL1 CCHCR1 FLII EIF2AK1 CELF1 FSAF1 PAX2 IP6K2 HNF1B CPEB3 CDADC1 SEC16A TASOR URM1 HPS4 DCAF5 NSUN5 CLK2 MIER1 ZFAND1 MAGIX FBXL5 SLC25A13 IRAK1 TSPOAP1 PCID2 TDRD3 IPO4 MPZL3 GLYR1 PDLIM5 AIRIM POU2F2 ASPH MGAT4A PNPLA6 ZNF518A FBXO44 PCYT2 PATZ1 ORC3 ZFP90 CELF2 AMOTL2 ATG4D DDIT3 POLE3 SERINC5 ZNF700 GSTT2 ST6GALNAC6 CHURC1 MTHFSD SMOC1 SLC29A4 ZNF347 CFLAR PPME1 STAG3 HERPUD1 HIPK2 DYNC2LI1 LIN54 CAMTA2 SUPT5H KANSL1 PRKAG1 CCDC138 CLINT1 SNRNP70 RIC8A EIF3C ZMYND8 VPS54 PLAGL1 BEND5 DHX36 NREP DHX35 SLC25A46 XRN1 ATP6V0A1 STX1A SLC39A13 DHDDS CHRDL1 ZNF384 ATP5IF1 ZNF764 KLHL8 FAM149A NEDD4 MED15 TGIF1 ZNF20 OGT RAB34 BRD8 SGO2 C2CD5 SORBS2 SYTL2 C14orf93 FAM110A SLC49A3 EPB41L1 SLC19A1 ARRB2 TP53 TCF7 ATG16L1 PAX8 FBXO21 GGT1 TRAPPC13 FCHO1 TLE4 SEPTIN5 KRCC1 TMEM216 NUDT4 HCFC1R1 STRN4 MEIS3 ING4 ILK SLC25A44 PKD1 TMEM107 DEF8 DCLRE1C TXNDC16 WDR20 LDLR EIF1AD AGA SAXO6 PSMC4 TPM3 TRIM17 IFT122 POLDIP3 NFRKB LY6K TCF12 DCTN3 ZNF555 CARS1 PTBP2 COPS7B GPBAR1 UBOX5 PSENEN GTF2I FTSJ1 HDAC9 COBLL1 SCARF1 CBR1 DDX3X SMARCAD1 TRAF3IP2 PNPLA8 IL18R1 MYNN FAM135A ZNF286A TMEM132A TOR1AIP1 WDR76 TTK EPN1 FSCN2 SAP30L MVK HAX1 RAP1GAP PMS2 NOXA1 EML3 C21orf91 HIVEP3 RAD23A BUB1 FAM111A TMC4 CALD1 SURF4 DCTN2 ZNF281 MEF2C NAXD MED24 GLYCTK ARMC9 CAMKK2 ZYX AIFM2 ARMCX2 TIMM9

Column: 41598_2022_24147_MOESM7_ESM.xlsx-WT11__hFK3-GeneID; 41598_2022_24147_MOESM7_ESM.xlsx-WT11__hFK3-geneSymbol
Caption: Supplementary Table S5
Genes (1700): RFXANK API5 PAN2 NOP2 PNPLA6 ZNF135 ARPC3 TM9SF1 PQBP1 CRTC3 GARIN5A BACE1 FAM217B CIZ1 PSEN2 MYL6B TIAL1 CKLF MATN2 CAMSAP2 ZNF274 BSCL2 ATP11A CCNA1 SERPINE2 MAPK8 MINK1 PPIP5K1 POLR2M SRSF10 PTBP1 RC3H1 ATG4D XRCC6 NDUFAF5 HSD11B1L GUCY1B1 POLDIP3 SIGMAR1 SERF2 KIAA1549 AZIN2 DCTN5 LMNA ZNF133 NCOR1 HARS2 STIP1 RAB24 ZNF568 TMED7-TICAM2 ZNF700 PAX2 PDIA5 LY6K PROM2 PRKAG2 WNK1 ABCC10 FAM156A ODF2L HCST IL18R1 CYP3A5 PLPPR2 FBXL5 ZNF169 PPP6R2 TSSK4 TMEM216 DOCK7 GPATCH4 ULK3 NFYC DBI FKBP1B HSD17B7 ACSS1 NDRG4 BEX3 EXTL2 MXRA8 EXOSC2 MECR SYNE2 RSRC2 IKBKB MRPL55 ELP2 EWSR1 ZDHHC14 SLC35A2 TAF1 GPR137 ROBO1 TCTN2 TGFBRAP1 ACBD4 AFF1 CWF19L1 IDS TJAP1 SSBP2 MTRF1L PORCN CBLL1 MEAF6 HIPK2 CBS NRP1 SLC19A1 SMURF1 HMMR MOK FIGNL1 NDUFB8 CYB561D1 CENATAC NHLRC4 TGIF1 HMG20A ZDHHC4 SMPDL3B BAG6 TTK RPLP0 KYAT1 SLC66A1 RGL3 ANK1 NAT9 MAGIX IRF5 ZNF227 TUT4 EYA1 ZMYND11 MTFR1L TOR1AIP1 REX1BD STRA6 GBF1 HINFP PLSCR3 ATP6V0B BIRC7 EVC EIF2AK2 HSD3B7 IKZF5 MPZL3 DNM1 CIRBP ANKRD54 GGA3 IRF3 GPANK1 NECTIN3 LONRF3 RBM39 TMEM91 NPTN ASB9 ATP6V0A1 APTX ATXN2L SEC14L1 MPPE1 TPD52L2 RAD23A POLD2 MAP2K7 CCDC138 RASSF8 NDFIP2 ZNF343 SLC44A3 PTK7 CANT1 SLC29A4 SLC25A39 KLK8 MEIS2 ZFP14 BMP1 NME4 FDXR VRK2 PHF19 ACSL4 TMEM175 UMAD1 C1RL EPN1 SNX17 LDAF1 ZNF317 MEPCE TKT SEPTIN8 NOLC1 DESI2 GTPBP3 CCDC51 ZNF181 ACSF3 RPL32 STUB1 OGG1 IL1R1 FLII RBIS NPHP1 HLA-DPA1 TBC1D2 TCAIM CPT1C BLOC1S2 EFTUD2 HSPG2 REPS2 ARAF LY6E CLCNKB DMTF1 PRRC2A MTCH1 FASTKD3 TASOR ESRRA CD83 SDF4 GATAD2A CAPNS1 CCT7 C12orf43 NKAPD1 ZFP37 EIF4G1 MYRF RPS6KB1 PAIP2 ARFRP1 SLC35F4 STARD3 CCHCR1 MVP PFN2 IFT22 ADAM15 DHX35 ZNF33B CD63 ARID3B ARID1A BRMS1 FUOM OSBPL8 MGAT5B ZNF433 SPOCD1 ATXN7L3 PDE6B BRSK2 STOML1 ARMCX5 NCAPH SCAF4 APH1A AIFM2 PMS2 VWA1 RTF2 TCOF1 FNBP1L PABIR2 NFRKB HNRNPR RANGRF MRPS2 NOL8 POLD1 ESYT1 NCOA1 CMTM3 INCA1 FOXP1 POLR1B LIMA1 RNF40 PCID2 PER3 PRPF40B COL6A2 SMC2 MANEAL PALS1 DPF1 PSME3 TRIP10 PTPRK LMBR1L KCNMA1 SLC43A3 NDUFA2 HPS4 HIGD1A SUN1 SBNO1 TBC1D32 PEG3 ZNF281 GPX4 NRF1 PARD6A SAFB IGSF9 UBOX5 TMEM156 MYNN NAXD NFE2L2 TUBGCP2 LIG1 TLK2 DDX11 ANKHD1 ZNF764 PPP2R2D MED24 RPL10 CORO7 TUBB6 VAMP1 TFE3 PACSIN3 BUB1 ZNF518A SIK3 ABI1 HDDC3 MED21 DGKH ARMC7 APBB1 C4orf46 CALCOCO1 TMEM71 ARRB2 RBM7 ZNF185 PCDH19 TMEM130 VEZT DIP2A HROB ACHE MRPL58 MARK3 EDA2R XRCC4 NHERF2 EIF3B ZIM2 C21orf91 MTHFD1L CFAP410 IGF1R MAPK9 CREM SON TXNDC12 EPB41L3 RPL28 ARRDC2 JADE1 TCEAL9 HNF1B ARL4A PIK3R2 GPNMB EME1 TMEM134 PSRC1 AKAP13 TTLL3 ZBTB8A TMEM53 LYPLAL1 FLYWCH1 MAEA SYTL2 METTL15 ANAPC5 RNH1 RNF121 ZNF419 OGT RNF43 PPP1R3F ISG20 UBAP2L SZRD1 PIGO ZFYVE1 MEF2C OBSCN BRD7 CUX1 RAP1GDS1 DMXL2 MKNK2 KANSL1 MED15 LCOR PIP5K1A POLE3 TUBB EDA CLINT1 BAZ2B PBK STK40 CLASP2 ODF2 STK36 USP16 PRPF4 RNF111 COX11 ITPK1 TNK1 SURF6 RHNO1 LDLR TRIM26 RAB4A GUCD1 CDC25B PFDN6 PHF6 RBM26 ATF2 KRT80 SETMAR ICA1 STAP2 STAT3 BRD1 CCNQ SPATA20 JKAMP CDK5RAP1 SURF4 RNMT DCAF5 DLG1 TMBIM4 POC1B-GALNT4 ODC1 ZSCAN18 ATP5IF1 DLST NUBP2 CDK10 URM1 ACIN1 ZNF138 TSPOAP1 SULT1A1 PIERCE1 IMMT KANSL3 KCNC4 STIL DNAAF3 PAQR4 PSMC4 PGF NET1 FAM110A CCDC107 PATZ1 TGFA ZFP64 CAST MELK GLS2 PICALM EIF4ENIF1 NDUFA5 MUTYH ZSWIM8 OPTN UBE2V1 ZFAND2B WHRN FAM234A CLDND1 MAN2C1 MUC1 ORAI2 MED8 MIER1 TPGS2 ZBTB17 ZFP91 REV1 BTN2A2 TLE5 PSME1 CPSF4 P2RX5 ZNF638 PTPN6 CABYR MSANTD2 HYAL3 CSF1 CEP170B BEND7 RCAN3 UBR5 ZNF195 CASK DYRK1B GPR176 PHYKPL RMC1 DPH5 FLT3LG ZMIZ2 ST6GALNAC6 ANAPC15 RPL18 ZNF587 CCDC74A PTOV1 TSC22D4 PTBP2 POFUT2 TFDP2 DYRK1A TRAPPC3 NOXA1 SORD ALG9 BCLAF1 PHF20L1 PAPOLA SCRN3 DDIT3 STX4 PEX5 DCAF4 ZNF493 ABCB7 SLC12A9 ILF3 SSR1 AZI2 CD4 C12orf57 FAM133B CHD4 SHFL B3GAT3 PCNX1 MRPL42 DGKZ SYDE1 SERPINB1 COG2 NDUFC1 SLC26A11 VPS29 TMCO1 GRK6 SEC16A SECISBP2 CLK2 SNRPD1 SCARF2 VPS45 ZNF211 LIMCH1 RTN3 PPP3CB ANKRD42 PSMG1 SMOC1 PPP1R21 DERL3 BUB3 RASGRP3 KLHDC4 STRADB EML3 TENT4A PXN ARMC8 CHCHD7 HECTD2 CCNJ SLC6A9 GSTT2 ZNF43 PRKCSH DAXX KIAA1191 APBB2 MTA1 MAP7D1 OLFML2B TATDN3 FSAF1 CDIPT ING4 FERRY3 QKI TMEM127 ZEB1 PHRF1 BKGD SUPT7L STK38 BRCA1 CCDC125 SH3GL3 RPS3 ZNF444 ARPC1A ZNF714 ARHGEF10 MIEF2 ZNF30 NRG3 AP1B1 TMEM171 PEX16 COBL ARHGDIA SLC26A6 CHAMP1 C21orf58 CELF1 FBXO17 HDAC5 ZNF555 FGF1 DENND10 PKP4 UROD ARHGEF2 ALAS1 SMARCA4 DBNL SULF2 SREK1 CNBP DCTN3 SLTM TICRR SMAD7 C2CD2L PDCD6IP DNA2 ZNF347 UBE2D3 ATF3 ACBD5 G3BP1 NPHP4 PCBP2 MORF4L2 SOAT1 NOS1AP CBR1 MYO15B RXRB TCF7 TMEM231 AP2A2 ZBTB37 EDF1 SCG5 COMMD7 UFM1 TCF7L2 CCDC88A VAMP4 FBXO7 E2F5 ZNF33A ZNF746 SORBS2 UPP1 METTL9 E2F6 AIG1 STEAP1B PRIMPOL TCTN1 TCF12 ANKRD11 ARL6IP4 CBX6 TNNT1 RWDD4 ILF2 PGAP2 WDR47 CASP9 SHC1 MIF4GD SCOC DALRD3 PRNP SCML1 NAA50 LARP4 SPATA33 ZNF559 DCAKD ZC4H2 NCAPH2 FBXO44 NT5C CERS2 RBFOX2 KNSTRN INTS8 AURKB HMGN3 FHIT RMDN1 URI1 SERBP1 TRMT10A POLH B4GALT3 SCARF1 PTGS1 SLC25A10 DNM2 PCYT2 SURF2 SUPT20H UBE2A SNRPB SERINC5 E2F3 XRN1 ZNF142 LGALS9 CCDC74B IL4R ZNF382 UCHL5 RPL15 ARPC5 SEC22C PRKAG1 DNAAF19 RNF32 PTGES2 SYNCRIP SLC4A3 IRAK1 MCM10 COPZ1 FAM219A DNPH1 ASPH KDM5C KCTD15 PAX8 ARMCX2 PGAM5 PSMB3 INTS14 IFI27L1 EIF2AK1 WDR31 POFUT4 DEPDC5 CDC7 ELOC DRC4 BCOR GPS1 U2AF1L4 ANKFY1 IP6K2 ZNF512 FMR1 RFC5 ELAC2 PRELID1 RANBP1 DUS4L WDR20 KIF18B PLIN3 HOMER2 SLC2A11 ZNF473 GBA1 ELF1 CTNND1 ZNF280D CKAP2L MED11 RYK TSC1 SLIRP ISOC2 CCPG1 DCTN2 CEP70 DDX54 ARHGEF26 SUPT5H PPP1R9A RPP21 TRIM2 RPL17 MMS19 LTB4R2 MIGA1 GMIP PDGFD PDXDC1 BRD8 FASTKD4 NKIRAS2 HIVEP3 IFFO1 WDR13 MYADM PTMA FAM222B GLB1L CENPE UCK1 SETD4 C11orf68 TSACC DRC11 PPP4R1 TAF1C FOSL1 GLYR1 IST1 PEX10 ST13 USP33 HMGB3 CD164 CDK20 NR6A1 PEX11A BAHD1 C7orf25 SYNRG DAG1 TYSND1 SMUG1 ZNF384 CIART TMEM218 CTNNAL1 GCH1 ZNF286A MFF SEPTIN5 TTC39A MRPL11 OSBPL2 SMOX SORBS1 OAZ2 ENTREP3 IFT20 PSENEN SLC50A1 TRA2A CTNNB1 COX18 TRPC4AP MAD1L1 FAM135A PPME1 ZGPAT TRO CUL4A PSMA3 ATXN3 IBTK XRCC3 MBD1 ZDHHC8 CYB561D2 STAT2 DPP3 UTP15 R3HDM1 CD101 SIPA1L1 BRCC3 PRUNE2 RARB PHF10 ACY1 MTHFSD PASK TAFA3 ZNHIT3 TLE4 SKAP1 FAM120A HPS1 FAT4 ZNF773 ATG5 UBXN8 LYPLA1 C2CD5 RHOT1 TMEM219 ZC3H10 GON4L POLR3F HNRNPK FOXM1 SLC11A2 ST7L SYAP1 GPRASP2 GPBP1 ALPK1 CCDC169 RABL2B PPIE CEP43 TMEM273 SPHK2 TMEM128 APRT SAXO6 SYVN1 EIF4G3 CTDSP1 DGCR2 TFPI2 NSFL1C ZNF3 PIGT MIEF1 PHF23 LACTB METTL26 CCDC92 DYRK4 SLC25A17 GAREM1 EEF1D MEIS3 JADE2 ZMYM1 PRICKLE1 MSH5 ADGRG1 TMEM59 DDR1 SHPRH ZNF18 SF1 ZNF213 MOSPD3 PPRC1 SCP2 MLST8 TSLIG1 ZNF268 GEMIN5 MTA3 COMMD4 IDH3B MED6 MGAT4A CEP170 NDUFC2 BACC1 MAPK10 DLG4 EXOC7 PLEKHN1 ABHD14B SMC4 MRPS34 ABHD11 SLC25A29 BTN3A1 MITF ZC3H14 GLMP PMF1-BGLAP TBC1D16 HAUS6 COX15 IPO4 ALKBH6 MTF2 NOP16 PRSS23 SLC35B1 MET EIF6 SH3D19 BAX HERPUD1 CKAP2 PNPLA8 RFC2 PMPCA DNAJC4 POLDIP2 RBMS3 RNF216 GOLGA7 TMEM14C CCDC68 ZBTB35 PRR13 DOP1A ZCCHC10 PPP1R12C NIPSNAP3B IL32 ZNF780A SCUBE3 SCYL1 BCKDHA OAZ1 NCOR2 NFKB1 TCF4 MINDY1 CENPW CFLAR WWC1 NAPB LTBP1 SLC39A13 ABLIM3 RAB5A DOCK1 VBP1 POLR2H SRSF11 SFT2D1 SLC25A36 CLCC1 WDTC1 CDK13 KIAA1958 GLRX ZNF250 AMOTL2 RALGPS1 MASTL PSMC3IP CD14 PLAGL1 MAN2B1 EMSY KRCC1 MFAP2 APBB3 ACADM NFKBIB PHPT1 RUSC1 KLF10 SGSM3 ECSIT LIN54 AMZ2 CHRDL1 TROAP TRIM5 BRD9 DNAJC10 TMEM107 RAB34 ZNF200 PGS1 STXBP2 DYNLRB1 ZNF140 GORASP1 REXO4 ZNF302 VPS54 SLC9A8 LRCH4 PDLIM7 ORC3 EPC1 PPP1R10 TRIM32 MAGI1 TBCA ZNF707 KRABD3 ZDHHC6 ANKS3 RICTOR RBBP5 WDR46 ZNF562 PKMYT1 ZNF143 CSNK2B LAT GSN NME7 SEC23B NUDT4 EEF1B2 SEMA6D TRIQK FBXO21 GHDC ZNF557 TECR CNTN4 SLC29A2 PAF1 MPDU1 GAS2L1 MGRN1 GMPR2 TMX2 ZMAT3 LPIN3 VEGFA SUN2 FPGS SLC38A6 CTF1 PAM IFI27 MCM8 MSH6 SEH1L FKBP8 NDC1 DHX36 DCLK2 SFI1 ASNS SRP19 TRMU DMAP1 ARHGAP5 ALG13 GLT8D1 MTERF2 HMGA2 AKT3 ZNF276 KIAA1217 BCL2L12 COPA SLC25A44 RASAL2 SLC6A8 ZNF410 WDR44 ECI2 PEX19 MLLT10 HAUS7 NCOA3 APOO TRPT1 AFTPH BTN2A1 APOBEC3B HOXD8 TLE2 MAP7 TOM1 MACROH2A1 DCTN1 HDGFL2 WDR4 SLC29A1 CEACAM19 FUS BOC RNF8 AIF1L ARMCX4 ARMCX3 SDCBP FTSJ1 SORT1 CDC25C ZMYND8 RPL11 GYG2 VCF1 IGF2BP2 SNX1 SRA1 PPP6R3 POGZ FN1 MRS2 PITPNM1 FUBP1 SEC13 RIC3 SRPK1 WDR62 ALS2CL BIVM PON2 MAP4K2 RFC1 IDH3G CENPM FAM193A PSMB6 AP4B1 TNIP1 RALGAPB MSTO1 ZSCAN32 GCSAM SLC25A13 CXCL1 DTX3 MARK1 COPS2 DERL2 NEK3 NFKB2 ZNF627 ZNF226 TUBGCP4 ZNF205 CDK5RAP2 AGFG1 TCFL5 TNS1 EPHB2 KANK2 RRAGC SLC39A9 ZFP90 RNF212 ELF2 TUG1 ZCWPW1 TENT4B APOE AGTPBP1 TTC13 POC1A ILK ATXN7L1 USP39 MAP3K13 POLR3E CTC1 GPX8 RIC8A STRBP ZDHHC20 ENC1 ENY2 HSP90AB1 PRXL2B DYNLL1 SMPD1 BIRC2 RELA TP53BP1 ITGA2 TBCE LAMP2 C15orf40 POLM ALKBH2 HAX1 RPS6KA4 PUF60 MAPKAPK2 VPS28 SNRNP70 EIF3C ABTB1 EMC1 PLEKHB2 ATAD3A CDK12 NSUN5 AKAP8L PDCD4 MAP4K4 ZBED5 BMAL1 MFSD1 DYNC1I2 TOR2A ZNF124 MT1G TMPPE CLASP1 CSTPP1 NOX4 SPTLC1 NMB MIER3 PLEKHH3 CSNK1G3 SEC24B TSNARE1 CHFR PRXL2A IL15 NPL LEMD3 ZYX POGLUT1 FST TCF19 PNLDC1 PSMD2 KLC2 ASRGL1 DDX3X MOBP GIGYF2 GNAS CRBN TEX2 TRMT112 ZNF7 PGBD1 BTN3A3 AIRIM TRAPPC13 PPP4C ZNF566 RAB2B P2RX7 SAP30L STRN4 CALHM2 AAMP CNN2 SMARCAD1 FAM161A ETNK2 NUSAP1 STAU1 ZNF189 PIF1 TFCP2 PTPRU TGFBR3 PRKACB ORC1 KBTBD4 BTN3A2 DACT1 APPL2 C8orf58 CEACAM1 ATL2 AUP1 ELP4 VEGFB CDCA3 EPHB6 FAM24B WDR48 GOLGB1 BANP GCAT PARP3 BABAM1 DAZAP2 PHF21A ARHGAP33 THAP3 MYLK MSLN BSDC1 ZCCHC18 MRPL52 DMPK WRNIP1 MARK2 SMG7 AP2S1 ANKRD26 HCFC1R1 HSF4 SEMA3B WDR76 TCEAL4 NCOA7 DYNLT1 REPS1 PCED1A INPP5J NSL1 WDR45 SETDB1 SHMT2 TRIM69 AP1G2 TMCO6 GPRASP3 MYEOV MAN1B1 SH3BP5 DCLRE1C TLCD5 NCAPG GLYCTK RBMX TEX10 LSR PCMTD2 TXNDC16 YY1AP1 TRMT2B STARD13 ADAT1 PHF1 NCAPG2 PDLIM5 PPIL2 FARP2 CALD1 BABAM2 SPARC PRR4 DDX49 TMEM25 RABL6 ART5 MAGI3 DDX39B SRGAP2 AP3S2 CARS1 THEMIS2 POMGNT1 CSTF2 ARFGAP1 DTYMK CLTA GGT1 CIB2 ABI2 NSMCE4A TTC23 FCHO1 MICA CNIH4 CDC27 TGFBR1 VPS72 SLC25A27 AGRN EFEMP2 PDE4DIP EIF2B4 APOL1 FAM228B CHURC1 SCNM1 IFNAR2 SEPTIN6 OSBP2 CYB561A3 DERL1 TIMM9 EDN1 MBIP RHEBL1 CARMIL1 ZDHHC16 ZFAND1 ITFG1 THBS3 NFATC2 NUDT13 C6orf89 SLFN11 TANC1 TENT2 CCDC18 CTSC CARD8 CUTA NR2C1 CDV3 OS9 NDUFB9 DHDDS NDUFB4 ARFIP2 AHCYL2 TRPM7 BRF1 RCE1 KIF20B ANP32E EIF4A1 GTF2IRD1 ZNF577 UXS1 ZFAND6 IFT122 PRDM15 DEF8 RTEL1 RIOX2 NFAT5 IL17RE ZFAND5 CYP39A1 ZNF664 TMEM44 ICE2 RNF19B REEP2 TOP6BL DYNC2LI1 AFDN ZNF83 SLC35H1 TMCC1 CASP7 ZNF607 SRRT POU2F2 DNLZ PDHA1 MYBL1 ZNF771 RHBDF2 BEND5 HAUS8 STX5 CIAPIN1 LAMTOR3 ATF7IP FKBP7 CDK15 ABCE1 SELENBP1 INTS7 AP4E1 ARHGEF40 THADA GMEB1 CD58 ALG10B PPM1B MINDY2 KMT5B FDPS MICB EPB41L1 TPD52 SLC25A46 SLC35B2 TP53 TMEM108 RPS24 STX1A HDAC9 ZNF20 USP19 MARF1 TM2D2 UBXN1 URGCP RCHY1 ZNF197 MYH10 CHD1L TMEM132A ARMC9 MGST1 GTF2I ANLN LYSMD3 SKP2 PXK DDX60L RASD1 PPP1CA FAM111A TRMT10B FAM149A OGFOD2 IFITM3 MVK TDRD3 PJA1 ATG16L1 KIAA1586 CAPRIN2 SLC22A17 RAP1GAP SGO2 ELMO2 NCKIPSD ARNT OSR2 GBGT1 GNG10 FOXP4 FAM89B CCDC181 SPIN2B SMOC2 AKTIP LETM2 RIPOR2 NDOR1 NREP ADAR ZWILCH CASP8 SLC44A1 ZNF430 SP1 PSPC1 ZNF23 SYNJ1 RRAD RABL2A CCNI2 PPP2R5E PEX11B RALGDS SEZ6L2 CIB1 ZNF747 COA8 PROCA1 STEAP2 EIF1AD EFNA4 SLC34A2 TBC1D1 CEP97 TMEM131L TPM3 NIF3L1 VDAC1 TRIP12 ADPGK TPT1 MIB2 ZFYVE27 SDAD1 MAP7D2 PLCG1 CHTOP EI24 DHPS KIF17 GSPT1 JOSD2 GCDH RBBP4 C1orf54 SYTL1 INO80E WARS2 TNPO2 WASHC3 PES1 RBM12 HDHD3 TBC1D2B PGBD2
